Paper: PMC9854567
Source: Rummagene, which extracts columns of genes from supplementary tables. Genes are given as human symbols even where the study used another organism, and not in the table's order.

Column: antioxidants-12-00006.nxml--Gene_Abbreviation_Ensembl_ID
Genes (5): BCL2L11, BCL6, CCL26, NFKB1, PRDM1
